Paper: PMC7619124
Gene lists read by software from the paper's tables and supplementary files (Rummagene). Names were converted to human gene symbols, whatever the organism studied; row order is not kept.

Column: v1.xml--Unnamed_1
Genes (7): SLC35E4 SLC35E3 SLC35E1 SLC35F3 SLC35F1 SLC35E2B SLC35F2

Column: v1.xml-Table_4-Gene_symbol
Genes (51): STARD3NL XKR4 LAPTM4B TSPO2 CLCN4 DISP3 UNC93A XKR5 LMBRD1 CLCN5 LAPTM5 DISP2 GPR155 ARV1 UNC93B1 TMEM64 CLCNKA OSTC SIDT1 TMEM14C CLCNKB LMBR1L MFSD11 CLCN3 LMBRD2 TMEM245 HMGCR XKRX XKR7 LMBR1 TSPO SIDT2 DISP1 TMEM234 TMEM14A LAPTM4A CLCN1 TMEM41B TMEM41A STARD3 CLCN6 XKR6 TMEM144 TMEM14B CLCN7 XKR8 SCAP XKR9 CLCN2 TMEM205 XK
